Paper: PMC10230708
Gene lists read by software from the paper's tables and supplementary files (Rummagene). Names were converted to human gene symbols, whatever the organism studied; row order is not kept.

Column: 12885_2023_Article_10934.nxml--id
Caption: confirm the association between LMRGs and prognosis, univariate COX regression analysis was performed and **1**  Multifactorial COX regression analysis of LMRGsNAXECYP27A1ACAT2CARS2TIMM50ALDOBNDUFA6
Genes (7): ALDOB, TIMM50, NDUFA6, ACAT2, CARS2, NAXE, CYP27A1
